Paper: PMC9035642
Source: Rummagene, which extracts columns of genes from supplementary tables. Genes are given as human symbols even where the study used another organism, and not in the table's order.

Column: Table_1.DOCX-0-Genes
Caption: sixty seven necroptosis-related genes (NRG) and their supporting literature were obtained from previous studies (**Supplementary Table 1**)  67 Necroptosis-related genes (NRGS) and their supporting literature were obtained from previous research reports  Click here for additional data file
Genes (67): MPG RIPK1 OTULIN BACH2 MAP3K7 MYC SIRT2 EGFR DNMT1 GATA3 HSP90AA1 BRAF RIGI TNFSF10 TNFRSF21 PANX1 TARDBP ATRX TRAF2 DIABLO FADD IDH2 ALK USP22 BCL2L11 HAT1 TSC1 HSPA4 IDH1 BCL2 MLKL SQSTM1 STUB1 HDAC9 FLT3 SPATA2 IPMK MYCN CFLAR ID1 CASP8 PLK1 LEF1 TLR3 ZBP1 MAPK8 KLF9 RIPK3 APP TERT BNIP3 TNFRSF1B ITPK1 RNF31 TNF FASLG STAT3 CYLD SIRT3 TRIM11 AXL FAS SLC39A7 TNFRSF1A SIRT1 CDKN2A CD40
